Paper: PMC9359730
Gene lists read by software from the paper's tables and supplementary files (Rummagene). Names were converted to human gene symbols, whatever the organism studied; row order is not kept.

Column: can-21-2117_supplementary_table_1-8_supp1-8.xlsx-Table_S2-Supplementary_Table_2_List_of_20_alternative_splicing_evnets_between_normal_and_tumor_samples; can-21-2117_supplementary_table_1-8_supp1-8.xlsx-Table_S2-Unnamed_1
Caption: Click here for additional data file
Genes (17): ADAM15, AFMID, CD47, CRACR2B, CSNK1E, DNASE1, ECHDC2, GCOM1, GPT, HLA-DMB, INO80E, KRAS, PDGFA, PDLIM7, RPS24, SMTN, TPM1

Column: can-21-2117_supplementary_table_1-8_supp1-8.xlsx-Tabble_S3-Supplementary_Table_3_List_of_12_alternative_splicing_evnets_between_two_patient_groups; can-21-2117_supplementary_table_1-8_supp1-8.xlsx-Tabble_S3-Unnamed_1
Caption: Click here for additional data file
Genes (9): ACTN1, ARHGEF11, CD44, DMPK, FLNA, MARK3, RPS24, SMTN, TPM1

Column: can-21-2117_supplementary_table_1-8_supp1-8.xlsx-Table_S4-Supplementary_Table_4_Somatic_mutations_in_splicing_factor_genes_and_RNA_binding_protein_RBP_genes
Caption: Click here for additional data file
Genes (118): A1CF, ANKHD1, CELF1, CELF2, CELF4, CELF5, CELF6, CNOT4, CPEB2, CPEB4, DAZAP1, ELAVL1, ELAVL2, ELAVL3, ELAVL4, ENOX1, ESRP1, ESRP2, FMR1, FUS, FXR1, FXR2, G3BP2, HNRNPA0, HNRNPA1, HNRNPA1L2, HNRNPA2B1, HNRNPA3, HNRNPC, HNRNPCL1, HNRNPD, HNRNPDL, HNRNPF, HNRNPH1, HNRNPH2, HNRNPH3, HNRNPK, HNRNPL, HNRNPLL, HNRNPM, HNRNPU, IGF2BP2, IGF2BP3, KHDRBS1, KHDRBS2, KHDRBS3, KHSRP, LIN28A, MATR3, MBNL1, MSI1, NOVA1, NOVA2, PABPC1, PABPC3, PABPC4, PABPC5, PABPN1, PCBP1, PCBP2, PCBP3, PPRC1, PTBP1, PTBP2, QKI, RALY, RBFOX1, RBFOX2, RBM24, RBM25, RBM28, RBM3, RBM38, RBM4, RBM41, RBM42, RBM45, RBM46, RBM47, RBM5, RBM6, RBM8A, RBMS1, RBMS3, RBMX, SAMD4A, SART3, SF1, SF3B1, SFPQ, SNRNP70, SNRPA, SRRM1, SRSF1, SRSF10, SRSF11, SRSF2, SRSF3, SRSF4, SRSF5, SRSF6, SRSF7, SRSF9, SYNCRIP, TARDBP, TIA1, TIAL1, TRA2A, TRA2B, TUT1, U2AF2, YBX1, YBX2, ZC3H10, ZC3H14, ZCRB1, ZNF638, ZRANB2

Column: can-21-2117_supplementary_table_1-8_supp1-8.xlsx-Table_S5-Unnamed_1
Caption: Click here for additional data file
Genes (13): CELF4, CELF5, ESRP1, FUS, MSI1, PCBP1, PCBP2, PTBP1, RBM24, RBM38, RBMS1, SRSF3, ZNF638
